Gene lists read by software from the paper's tables and supplementary files (Rummagene). Names were converted to human gene symbols, whatever the organism studied; row order is not kept.

Genes (8): CCND2 GADD45B MGMT NCAPG PPARGC1A PRKAA1 PRKAA2 SDHB
Column: 1471-2164-13-93.nxml--Gene_name
Caption: the liver tissue samples, total transcript levels of selected target and reference genes (Table **5**)  Primer used to verify microarray experiments in liver tissue by qRT-PCRCCND2NCAPGMGMTGADD45BSDHBPPARGC1APRKAA1PRKAA2RPL10*

Paper: PMC3342123
